Paper: PMC10124575 (part 1 of 2)
Gene lists read by software from the paper's tables and supplementary files (Rummagene). Names were converted to human gene symbols, whatever the organism studied; row order is not kept.

Column: crc-22-0364-s15.xlsx-Supplementary_Table_S3-Unnamed_2
Caption: 66 of which corresponded to 62 genes by annotation (Fig. 5B; Supplementary Data S5; **Supplementary Table S3**)  Probes for genes with specific expression alterations in malignant GISTs with KIT Δ557–558  Click here for additional data file
Genes (58): ABCA3, ABHD14A, AK9, ARHGEF19, ARSG, C1QTNF2, DAB2IP, DDR2, DLG2, DNAH7, DUSP26, EFCAB3, ETFB, FAM234B, FAT1, GALT, GCNT2, GSAP, HID1, KIF7, KRT18, LYRM9, NOXA1, NPSA, PARD6A, PBXIP1, PHACTR2, PKDCC, PSORS1C1, PTGER1, PXDN, PYCR1, RAB39B, REEP2, RIIAD1, S1PR2, SDCBP2, SLC25A4, SLC4A8, SMAGP, SNAI1, SNAI2, SOX4, SPAG8, SPTBN1, ST3GAL1, STOX2, TDRKH, TEF, TGIF1, TMOD1, TUBA1C, UNC13B, WDFY2, WTIP, XPR1, ZNF217, ZNF219

Column: crc-22-0364-s16.xlsx-Supplementary_Data_S1-Unnamed_18
Caption: Δ557–558 and other cases (Fig. 1; Supplementary Figs. S1 and S4; Supplementary Table S2; **Supplementary Data S1**)  SVs identified in the 30 GIST cases in our study cohort  Click here for additional data file
Genes (665): ABHD12B, ACBD6, ACP3, ACSM4, ACTN2, ADAM12, ADAM7, ADAMTS12, ADCY8, ADGRE2, ADIPOQ, AFAP1L2, AFG2A, AGAP1, AGMO, AGO4, AKR1E2, AKT3, ALCAM, ALDH7A1, ALK, ALPK2, AMBRA1, AMN, ANK1, ANK2, ANKFN1, ANKRD50, ANKS1B, ANXA10, AQP4, ARHGAP32, ARHGAP8, ARHGEF10, ARHGEF16, ARID1B, ARL4C, ASCC3, ASCL2, ASIC2, ATAD2B, ATF6B, ATF7IP2, ATG14, ATIC, ATP10A, ATP11A, ATP13A5, ATP1B1, ATP2B4, ATP6V0A1, ATP8A2, ATP9B, ATXN7L3B, AXL, B3GALNT2, B4GALT6, B9D1, BBS9, BBX, BCAR1, BET1, BMF, BOC, BRAP, BRINP1, BRINP3, BSDC1, BUB1B, C16orf89, C1orf50, C2CD3, C4BPA, CACNA1E, CACNB4, CADPS, CALN1, CAMK1D, CAND1, CAP1, CAPN14, CARD11, CASP12, CASP9, CAVIN2, CBX5, CCDC24, CCDC30, CCDC66, CCL15, CCNQ, CD1B, CD28, CD34, CDH10, CDH19, CDH4, CDH5, CDK18, CDKN2A, CEBPD, CELF2, CEPT1, CES5A, CFAP144, CFAP418, CGREF1, CHD5, CHL1, CHRM3, CHST8, CIITA, CIMAP1A, CIMIP1, CIT, CLDN19, CLOCK, CLYBL, CMPK1, CNBD1, CNOT6, CNTN4, CNTNAP2, CNTNAP5, COL11A1, COL5A2, COMMD7, COP1, COQ8B, CORO2A, CORO2B, COX6B1, COX7B2, CPEB4, CPLANE2, CPO, CPS1, CRB1, CRYGB, CSMD1, CSNK1G1, CTPS1, CTSL, CUL3, CUL4A, CWF19L2, CXCR1, CYP2S1, CYREN, DACH2, DCAF6, DCAF8L1, DCDC2C, DCLK2, DCT, DEPTOR, DES, DESI2, DHRS3, DIS3L2, DISP3, DLG2, DMD, DNAAF5, DNAH10, DNAH8, DNER, DNM3, DOCK10, DOCK2, DOK2, DPP4, DRC11, DTL, DYRK2, DYTN, EBLN1, ECHDC3, EDN2, EGLN2, EIF3D, ELMO1, ELOVL1, EML4, ENSA, EPC2, EPHA6, EPHA7, ERBB4, ERI3, ERICH1, ESM1, ESPNL, ETV1, ETV2, EVI5, EYA4, F7, FAM114A2, FAM120A, FAM135B, FAM20B, FAM78B, FANCC, FASTKD2, FBLN1, FBN3, FBRSL1, FBXL16, FBXL17, FBXO33, FGD2, FGF6, FHOD3, FIGN, FKBP1C, FLRT2, FLT3, FMN2, FMNL2, FNDC3A, FNIP1, FOXJ3, FOXO6, FPR3, FRAS1, FSCB, FSTL4, GABRA3, GAL, GALNT12, GALNT14, GALNT8, GALNT9, GAS1, GIGYF2, GIN1, GINS4, GLCE, GLRA3, GNAL, GNG7, GNPDA2, GON4L, GORASP2, GP1BB, GPR158, GPR15LG, GPR25, GRIA1, GRIP1, GRIPAP1, GRM8, GSK3B, GTF2H3, GTPBP4, GUCY2F, H1-8, HACD4, HBE1, HBG2, HDAC4, HECW2, HIKESHI, HMG20A, HNMT, HPCAL4, HPSE2, HSF2, HSPA4, IFI35, IFNA2, IGFBP1, IGSF21, IHO1, IKZF2, IL12B, IL19, IL1RAPL2, IL2, IL7, IMMP2L, IMPG1, INHBA, INTS10, IPO13, IPPK, IRX4, ITM2A, ITM2C, ITPR2, JAG1, KALRN, KAZN, KCNB2, KCND3, KCNH1, KCNH7, KCNIP4, KCNK10, KCNQ4, KCNT2, KDM4A, KHDRBS2, KIAA0232, KIF1A, KIF26A, KIT, KLHDC7A, KLHL24, KNDC1, KNTC1, KPNA1, KRT74, KYNU, LAMA2, LANCL1, LANCL2, LBP, LCMT1, LEMD2, LGI1, LGR6, LINGO2, LMX1A, LPCAT2, LPGAT1, LRBA, LRFN5, LRP12, LRP1B, LRRC27, LRRC34, LRRC4C, LRRTM4, LYRM9, LYST, LYZL1, MACF1, MACROD2, MACROH2A2, MAGEL2, MAP2K4, MAP3K10, MAPKAPK3, MAPRE2, MARCKSL1, MAST4, MBOAT7, MCHR2, MDGA2, MDM4, MEGF9, MEI1, MEIS1, MFSD2A, MGMT, MID2, MINAR1, MKI67, MLLT3, MORF4L1, MOSMO, MPC2, MPDU1, MROH7, MRTFA, MSN, MT3, MTAP, MTF1, MTMR2, MYDGF, MYT1L, NABP1, NAGPA, NCAPG2, NCK2, NCKAP1, NDRG3, NDST3, NEGR1, NEO1, NEUROD1, NEXMIF, NFATC1, NFYC, NIM1K, NLRP1, NLRP6, NMBR, NOS1AP, NR4A2, NT5C1A, NTM, NUP160, NUP210L, NUSAP1, OCA2, ODR4, OPHN1, OR5B12, OSER1, OSTM1, OTUD1, OXTR, P2RX7, P3H1, PABPC4L, PACRG, PAK2, PAK4, PAPSS2, PAQR3, PARD3B, PAX3, PCDH9, PDE2A, PDE4D, PDGFD, PDLIM3, PEAK1, PEPD, PGLYRP1, PGLYRP4, PHC3, PHF2, PIAS1, PID1, PIGV, PIK3C2G, PIK3C3, PITPNB, PKNOX1, PLA2G2A, PLA2G4D, PLAGL2, PLCB3, PLCXD2, PLD3, PLEKHF1, PLPP3, PLTP, PMS1, PNPLA4, POU6F2, PPDPFL, PPP1R12A, PPP2R2D, PPP2R5C, PPP3CA, PPP3CB, PRCC, PRKCH, PRKCI, PRKDC, PRKG1, PRKN, PRPF39, PRR12, PRR5-ARHGAP8, PRRC1, PTCH1, PTDSS2, PTGFR, PTGS2, PTPN2, PTPRE, PTPRN2, PTPRT, PXDNL, R3HDM2, RABGAP1L, RAD17, RAD9B, RALYL, RASA3, RB1, RBFOX1, RBL1, RBM42, RBM44, RBMS1, RDH14, RELCH, RERE, RGL1, RGL2, RGMA, RGS21, RGSL1, RHOBTB3, RHPN1, RIMS2, RNF150, RNF20, RNF38, RNGTT, RNLS, ROS1, RPTOR, RRAGC, RRAS2, RSRC2, RSU1, RTN4RL1, RYR2, SAFB, SAMD4A, SBK1, SBSN, SCAPER, SCGB2B2, SCMH1, SEC16B, SELP, SENP8, SETD5, SEZ6L, SGPP2, SHANK1, SHANK2, SHROOM2, SIPA1L2, SKI, SLC12A7, SLC15A3, SLC22A24, SLC22A9, SLC25A12, SLC5A8, SLC66A2, SLCO3A1, SLIT2, SLITRK4, SMAD1, SMAD2, SMAD3, SMAP2, SMARCA4, SMARCAL1, SMIM43, SMOC2, SMYD3, SNTG2, SNX29, SOCS7, SORCS2, SORT1, SOX11, SPAG16, SPAG6, SPECC1, SPMIP3, SPMIP6, SPON1, SPP2, SPRYD3, SSBP2, SST, ST3GAL3, ST6GALNAC3, ST7L, ST8SIA6, STAM2, STARD13, STAT5A, STIL, STK39, STK4, STMN4, STYXL1, SUCNR1, SUMF1, SWAP70, SYT1, SZT2, TAFA1, TAFA5, TAL2, TAS2R39, TBC1D3B, TBCCD1, TCF7L1, TENM2, TESMIN, THBS2, THSD4, THSD7A, TIGIT, TLR1, TLR5, TMC3, TMCO5A, TMEFF2, TMEM18, TMEM182, TMEM267, TNR, TPM3, TPO, TPSG1, TRANK1, TRIB2, TRIM2, TRIM21, TRIM24, TRIO, TRIT1, TRPC4, TRPM8, TSLIG3B, TSPAN11, TSPAN8, TTC29, TTLL5, TYRO3, UBA2, UBE3A, UCK2, UMPS, UNC79, UNC80, UQCC1, USH2A, USP14, USP40, UTP3, VAMP4, VEZF1, VGLL3, VPS13A, VPS53, VRK2, VSTM5, VWA5B1, WASF2, WDR4, WDR47, WDSUB1, WNK3, WNT7B, WNT9A, WTIP, WWOX, XCL2, XTBD1, YBX1, ZBTB38, ZEB2, ZFP3, ZFP69, ZMPSTE24, ZMYND8, ZNF217, ZNF233, ZNF331, ZNF407, ZNF480, ZNF518A, ZNF638, ZNF664, ZNF782, ZNF830, ZNF878

Column: crc-22-0364-s16.xlsx-Supplementary_Data_S1-Unnamed_21
Genes (664): ABHD12B, ACBD6, ACP3, ACSM4, ACTN2, ADAM12, ADAM7, ADAMTS12, ADCY8, ADGRE2, ADIPOQ, AFAP1L2, AFG2A, AGAP1, AGMO, AGO4, AKR1E2, AKT3, ALCAM, ALDH7A1, ALK, ALPK2, AMBRA1, AMN, ANK1, ANK2, ANKFN1, ANKRD50, ANKS1B, ANXA10, AQP4, ARHGAP32, ARHGAP8, ARHGEF10, ARHGEF16, ARID1B, ARL4C, ASCC3, ASCL2, ASIC2, ATAD2B, ATF6B, ATF7IP2, ATG14, ATIC, ATP10A, ATP11A, ATP13A5, ATP1B1, ATP2B4, ATP6V0A1, ATP8A2, ATP9B, ATXN7L3B, AXL, B3GALNT2, B4GALT6, B9D1, BBS9, BBX, BCAR1, BET1, BMF, BOC, BRAP, BRINP1, BRINP3, BSDC1, BUB1B, C16orf89, C1orf50, C2CD3, C4BPA, CACNA1E, CACNB4, CADPS, CALN1, CAMK1D, CAND1, CAP1, CAPN14, CARD11, CASP12, CASP9, CAVIN2, CBX5, CCDC24, CCDC30, CCDC66, CCL15, CCNQ, CD1B, CD28, CD34, CDH10, CDH19, CDH4, CDH5, CDK18, CDKN2A, CEBPD, CELF2, CEPT1, CES5A, CFAP144, CFAP418, CGREF1, CHD5, CHL1, CHRM3, CHST8, CIITA, CIMAP1A, CIMIP1, CIT, CLDN19, CLOCK, CLYBL, CMPK1, CNBD1, CNOT6, CNTN4, CNTNAP2, CNTNAP5, COL11A1, COL5A2, COMMD7, COP1, COQ8B, CORO2A, CORO2B, COX6B1, COX7B2, CPEB4, CPLANE2, CPO, CPS1, CRB1, CRYGB, CSMD1, CSNK1G1, CTPS1, CTSL, CUL3, CUL4A, CWF19L2, CXCR1, CYP2S1, CYREN, DACH2, DCAF6, DCAF8L1, DCDC2C, DCLK2, DCT, DEPTOR, DES, DESI2, DHRS3, DIS3L2, DISP3, DLG2, DMD, DNAAF5, DNAH10, DNAH8, DNER, DNM3, DOCK10, DOCK2, DOK2, DPP4, DRC11, DTL, DYRK2, DYTN, EBLN1, ECHDC3, EDN2, EGLN2, EIF3D, ELMO1, ELOVL1, EML4, ENSA, EPC2, EPHA6, EPHA7, ERBB4, ERI3, ERICH1, ESM1, ESPNL, ETV1, ETV2, EVI5, EYA4, F7, FAM114A2, FAM120A, FAM135B, FAM20B, FAM78B, FANCC, FASTKD2, FBLN1, FBN3, FBRSL1, FBXL16, FBXL17, FBXO33, FGD2, FGF6, FHOD3, FIGN, FKBP1C, FLRT2, FLT3, FMN2, FMNL2, FNDC3A, FNIP1, FOXJ3, FOXO6, FPR3, FRAS1, FSCB, FSTL4, GABRA3, GAL, GALNT12, GALNT14, GALNT8, GALNT9, GAS1, GIGYF2, GIN1, GINS4, GLCE, GLRA3, GNAL, GNG7, GNPDA2, GON4L, GORASP2, GP1BB, GPR158, GPR15LG, GPR25, GRIA1, GRIP1, GRIPAP1, GRM8, GSK3B, GTF2H3, GTPBP4, GUCY2F, H1-8, HACD4, HBE1, HBG2, HDAC4, HECW2, HIKESHI, HMG20A, HNMT, HPCAL4, HPSE2, HSF2, HSPA4, IFI35, IFNA2, IGFBP1, IGSF21, IHO1, IKZF2, IL12B, IL19, IL1RAPL2, IL2, IL7, IMMP2L, IMPG1, INHBA, INTS10, IPO13, IPPK, IRX4, ITM2A, ITM2C, ITPR2, JAG1, KALRN, KAZN, KCNB2, KCND3, KCNH1, KCNH7, KCNIP4, KCNK10, KCNQ4, KCNT2, KDM4A, KHDRBS2, KIAA0232, KIF1A, KIF26A, KIT, KLHDC7A, KLHL24, KNDC1, KNTC1, KPNA1, KRT74, KYNU, LAMA2, LANCL1, LANCL2, LBP, LCMT1, LEMD2, LGI1, LGR6, LINGO2, LMX1A, LPCAT2, LPGAT1, LRBA, LRFN5, LRP12, LRP1B, LRRC27, LRRC34, LRRC4C, LRRTM4, LYRM9, LYST, LYZL1, MACF1, MACROD2, MACROH2A2, MAGEL2, MAP2K4, MAP3K10, MAPKAPK3, MAPRE2, MARCKSL1, MAST4, MBOAT7, MCHR2, MDGA2, MDM4, MEGF9, MEI1, MEIS1, MFSD2A, MGMT, MID2, MINAR1, MKI67, MLLT3, MORF4L1, MOSMO, MPC2, MPDU1, MROH7, MRTFA, MSN, MT3, MTAP, MTF1, MTMR2, MYDGF, MYT1L, NABP1, NAGPA, NCAPG2, NCK2, NCKAP1, NDRG3, NDST3, NEGR1, NEO1, NEUROD1, NEXMIF, NFATC1, NFYC, NIM1K, NLRP1, NLRP6, NMBR, NOS1AP, NR4A2, NT5C1A, NTM, NUP160, NUP210L, NUSAP1, OCA2, ODR4, OPHN1, OR5B12, OSER1, OSTM1, OTUD1, OXTR, P2RX7, P3H1, PABPC4L, PACRG, PAK2, PAK4, PAPSS2, PAQR3, PARD3B, PAX3, PCDH9, PDE2A, PDE4D, PDGFD, PDLIM3, PEAK1, PEPD, PGLYRP1, PGLYRP4, PHC3, PHF2, PIAS1, PID1, PIGV, PIK3C2G, PIK3C3, PITPNB, PKNOX1, PLA2G2A, PLA2G4D, PLAGL2, PLCB3, PLCXD2, PLD3, PLEKHF1, PLPP3, PLTP, PMS1, PNPLA4, POU6F2, PPDPFL, PPP1R12A, PPP2R2D, PPP2R5C, PPP3CA, PPP3CB, PRCC, PRKCH, PRKCI, PRKDC, PRKG1, PRKN, PRPF39, PRR12, PRR5-ARHGAP8, PRRC1, PTCH1, PTDSS2, PTGFR, PTGS2, PTPN2, PTPRE, PTPRN2, PTPRT, PXDNL, R3HDM2, RABGAP1L, RAD17, RAD9B, RALYL, RASA3, RB1, RBFOX1, RBL1, RBM42, RBM44, RBMS1, RDH14, RELCH, RERE, RGL1, RGL2, RGMA, RGS21, RGSL1, RHOBTB3, RHPN1, RIMS2, RNF150, RNF20, RNF38, RNGTT, RNLS, ROS1, RPTOR, RRAGC, RRAS2, RSRC2, RSU1, RTN4RL1, RYR2, SAFB, SAMD4A, SBK1, SBSN, SCAPER, SCGB2B2, SCMH1, SEC16B, SELP, SENP8, SETD5, SEZ6L, SGPP2, SHANK1, SHANK2, SHROOM2, SIPA1L2, SKI, SLC12A7, SLC15A3, SLC22A24, SLC22A9, SLC25A12, SLC5A8, SLC66A2, SLCO3A1, SLIT2, SLITRK4, SMAD1, SMAD2, SMAD3, SMAP2, SMARCA4, SMARCAL1, SMOC2, SMYD3, SNTG2, SNX29, SOCS7, SORCS2, SORT1, SOX11, SPAG16, SPAG6, SPECC1, SPMIP3, SPMIP6, SPON1, SPP2, SPRYD3, SSBP2, SST, ST3GAL3, ST6GALNAC3, ST7L, ST8SIA6, STAM2, STARD13, STAT5A, STIL, STK39, STK4, STMN4, STYXL1, SUCNR1, SUMF1, SWAP70, SYT1, SZT2, TAFA1, TAFA5, TAL2, TAS2R39, TBC1D3B, TBCCD1, TCF7L1, TENM2, TESMIN, THBS2, THSD4, THSD7A, TIGIT, TLR1, TLR5, TMC3, TMCO5A, TMEFF2, TMEM18, TMEM182, TMEM267, TNR, TPM3, TPO, TPSG1, TRANK1, TRIB2, TRIM2, TRIM21, TRIM24, TRIO, TRIT1, TRPC4, TRPM8, TSLIG3B, TSPAN11, TSPAN8, TTC29, TTLL5, TYRO3, UBA2, UBE3A, UCK2, UMPS, UNC79, UNC80, UQCC1, USH2A, USP14, USP40, UTP3, VAMP4, VEZF1, VGLL3, VPS13A, VPS53, VRK2, VSTM5, VWA5B1, WASF2, WDR4, WDR47, WDSUB1, WNK3, WNT7B, WNT9A, WTIP, WWOX, XCL2, XTBD1, YBX1, ZBTB38, ZEB2, ZFP3, ZFP69, ZMPSTE24, ZMYND8, ZNF217, ZNF233, ZNF331, ZNF407, ZNF480, ZNF518A, ZNF638, ZNF664, ZNF782, ZNF830, ZNF878

Column: crc-22-0364-s16.xlsx-Supplementary_Data_S1-Unnamed_24
Genes (658): ABHD12B, ACP3, ACSM4, ACTN2, ADAM12, ADAM7, ADAMTS12, ADCY8, ADGRE2, ADIPOQ, AFAP1L2, AFG2A, AGAP1, AGMO, AGO4, AKR1E2, AKT3, ALCAM, ALDH7A1, ALK, ALPK2, AMBRA1, AMN, ANK1, ANK2, ANKFN1, ANKRD50, ANKS1B, ANXA10, AQP4, ARHGAP32, ARHGAP8, ARHGEF10, ARHGEF16, ARID1B, ARL4C, ASCC3, ASCL2, ASIC2, ATAD2B, ATF6B, ATF7IP2, ATG14, ATIC, ATP10A, ATP11A, ATP13A5, ATP1B1, ATP2B4, ATP6V0A1, ATP8A2, ATP9B, ATXN7L3B, AXL, B3GALNT2, B4GALT6, B9D1, BBS9, BBX, BCAR1, BET1, BMF, BOC, BRAP, BRINP1, BRINP3, BSDC1, BUB1B, C16orf89, C1orf50, C2CD3, C4BPA, CACNA1E, CACNB4, CADPS, CALN1, CAMK1D, CAND1, CAP1, CAPN14, CARD11, CASP9, CAVIN2, CBX5, CCDC24, CCDC30, CCDC66, CD1B, CD28, CD34, CDH10, CDH19, CDH4, CDH5, CDK18, CDKN2A, CEBPD, CELF2, CEPT1, CES5A, CFAP144, CFAP418, CGREF1, CHD5, CHL1, CHRM3, CHST8, CIITA, CIMAP1A, CIMIP1, CIT, CLDN19, CLOCK, CLYBL, CMPK1, CNBD1, CNOT6, CNTN4, CNTNAP2, CNTNAP5, COL11A1, COL5A2, COMMD7, COP1, COQ8B, CORO2A, CORO2B, COX6B1, COX7B2, CPEB4, CPLANE2, CPO, CPS1, CRB1, CRYGB, CSMD1, CSNK1G1, CTPS1, CTSL, CUL3, CUL4A, CWF19L2, CXCR1, CYP2S1, CYREN, DACH2, DCAF6, DCAF8L1, DCDC2C, DCLK2, DCT, DEPTOR, DES, DESI2, DHRS3, DIS3L2, DISP3, DLG2, DMD, DNAAF5, DNAH10, DNAH8, DNER, DNM3, DOCK10, DOCK2, DOK2, DPP4, DRC11, DTL, DYRK2, DYTN, EBLN1, ECHDC3, EDN2, EGLN2, EIF3D, ELMO1, ELOVL1, EML4, ENSA, EPC2, EPHA6, EPHA7, ERBB4, ERI3, ERICH1, ESM1, ESPNL, ETV1, ETV2, EVI5, EYA4, F7, FAM114A2, FAM120A, FAM135B, FAM20B, FAM78B, FANCC, FASTKD2, FBLN1, FBN3, FBRSL1, FBXL16, FBXL17, FBXO33, FGD2, FGF6, FHOD3, FIGN, FKBP1C, FLRT2, FLT3, FMN2, FMNL2, FNDC3A, FNIP1, FOXJ3, FOXO6, FPR3, FRAS1, FSCB, FSTL4, GABRA3, GAL, GALNT12, GALNT14, GALNT8, GALNT9, GAS1, GIGYF2, GIN1, GINS4, GLCE, GLRA3, GNAL, GNG7, GNPDA2, GON4L, GORASP2, GP1BB, GPR158, GPR15LG, GPR25, GRIA1, GRIP1, GRIPAP1, GRM8, GSK3B, GTF2H3, GTPBP4, GUCY2F, H1-8, HACD4, HBE1, HBG2, HDAC4, HECW2, HIKESHI, HMG20A, HNMT, HPCAL4, HPSE2, HSF2, HSPA4, IFI35, IFNA2, IGFBP1, IGSF21, IHO1, IKZF2, IL12B, IL19, IL1RAPL2, IL2, IL7, IMMP2L, IMPG1, INHBA, INTS10, IPO13, IPPK, IRX4, ITM2A, ITM2C, ITPR2, JAG1, KALRN, KAZN, KCNB2, KCND3, KCNH1, KCNH7, KCNIP4, KCNK10, KCNQ4, KCNT2, KDM4A, KHDRBS2, KIAA0232, KIF1A, KIF26A, KIT, KLHDC7A, KLHL24, KNDC1, KNTC1, KPNA1, KRT74, KYNU, LAMA2, LANCL1, LANCL2, LBP, LCMT1, LEMD2, LGI1, LGR6, LINGO2, LMX1A, LPCAT2, LPGAT1, LRBA, LRFN5, LRP12, LRP1B, LRRC27, LRRC34, LRRC4C, LRRTM4, LYRM9, LYST, LYZL1, MACF1, MACROD2, MACROH2A2, MAGEL2, MAP2K4, MAP3K10, MAPKAPK3, MAPRE2, MARCKSL1, MAST4, MBOAT7, MCHR2, MDGA2, MDM4, MEGF9, MEI1, MEIS1, MFSD2A, MGMT, MID2, MINAR1, MKI67, MLLT3, MORF4L1, MOSMO, MPC2, MPDU1, MROH7, MRTFA, MSN, MT3, MTAP, MTF1, MTMR2, MYDGF, MYT1L, NABP1, NAGPA, NCAPG2, NCK2, NCKAP1, NDRG3, NDST3, NEGR1, NEO1, NEUROD1, NEXMIF, NFATC1, NFYC, NIM1K, NLRP1, NLRP6, NMBR, NOS1AP, NR4A2, NT5C1A, NTM, NUP160, NUP210L, NUSAP1, OCA2, ODR4, OPHN1, OR5B12, OSER1, OSTM1, OTUD1, OXTR, P2RX7, P3H1, PABPC4L, PACRG, PAK2, PAK4, PAPSS2, PAQR3, PARD3B, PAX3, PCDH9, PDE2A, PDE4D, PDGFD, PDLIM3, PEAK1, PEPD, PGLYRP1, PGLYRP4, PHC3, PHF2, PIAS1, PID1, PIGV, PIK3C2G, PIK3C3, PITPNB, PKNOX1, PLA2G2A, PLA2G4D, PLAGL2, PLCB3, PLCXD2, PLD3, PLEKHF1, PLPP3, PLTP, PMS1, PNPLA4, POU6F2, PPDPFL, PPP1R12A, PPP2R2D, PPP2R5C, PPP3CA, PPP3CB, PRCC, PRKCH, PRKCI, PRKDC, PRKG1, PRKN, PRPF39, PRR12, PRR5-ARHGAP8, PRRC1, PTCH1, PTDSS2, PTGFR, PTGS2, PTPN2, PTPRE, PTPRN2, PTPRT, PXDNL, R3HDM2, RABGAP1L, RAD17, RAD9B, RALYL, RASA3, RB1, RBFOX1, RBL1, RBM42, RBM44, RBMS1, RDH14, RELCH, RERE, RGL1, RGL2, RGMA, RGS21, RGSL1, RHOBTB3, RHPN1, RIMS2, RNF150, RNF20, RNF38, RNGTT, RNLS, ROS1, RPTOR, RRAGC, RRAS2, RSRC2, RSU1, RTN4RL1, RYR2, SAFB, SAMD4A, SBK1, SBSN, SCAPER, SCGB2B2, SCMH1, SEC16B, SELP, SENP8, SETD5, SEZ6L, SGPP2, SHANK1, SHANK2, SHROOM2, SIPA1L2, SKI, SLC12A7, SLC15A3, SLC22A24, SLC22A9, SLC25A12, SLC5A8, SLC66A2, SLCO3A1, SLIT2, SLITRK4, SMAD1, SMAD2, SMAD3, SMAP2, SMARCA4, SMARCAL1, SMIM43, SMOC2, SMYD3, SNTG2, SNX29, SORCS2, SORT1, SOX11, SPAG16, SPAG6, SPECC1, SPMIP3, SPMIP6, SPP2, SPRYD3, SSBP2, SST, ST3GAL3, ST6GALNAC3, ST7L, ST8SIA6, STAM2, STARD13, STAT5A, STIL, STK39, STK4, STMN4, STYXL1, SUCNR1, SUMF1, SWAP70, SYT1, SZT2, TAFA1, TAFA5, TAL2, TAS2R39, TBCCD1, TCF7L1, TENM2, TESMIN, THBS2, THSD4, THSD7A, TIGIT, TLR1, TLR5, TMC3, TMCO5A, TMEFF2, TMEM18, TMEM182, TMEM267, TNR, TPM3, TPO, TPSG1, TRANK1, TRIB2, TRIM2, TRIM21, TRIM24, TRIO, TRIT1, TRPC4, TRPM8, TSLIG3B, TSPAN11, TSPAN8, TTC29, TTLL5, TYRO3, UBA2, UBE3A, UCK2, UMPS, UNC79, UNC80, UQCC1, USH2A, USP14, USP40, UTP3, VAMP4, VEZF1, VGLL3, VPS13A, VPS53, VRK2, VSTM5, VWA5B1, WASF2, WDR4, WDR47, WDSUB1, WNK3, WNT7B, WNT9A, WTIP, WWOX, XCL2, XTBD1, YBX1, ZBTB38, ZEB2, ZFP3, ZFP69, ZMPSTE24, ZMYND8, ZNF217, ZNF233, ZNF331, ZNF407, ZNF480, ZNF518A, ZNF638, ZNF664, ZNF782, ZNF830, ZNF878
